Paper: PMC7507859
Source: Rummagene, which extracts columns of genes from supplementary tables. Genes are given as human symbols even where the study used another organism, and not in the table's order.

Column: Data_Sheet_2.docx-0-Gene_Symbol
Caption: be significantly enriched in chronic lymphocytic leukemia (CLL) (overlap = 105/633, P = 6.461e-32) (**Supplementary Table S1**)  Click here for additional data file
Genes (105): SLC16A1, RAD17, LEPROTL1, CNOT6L, CUL5, RAP2A, SEPHS1, G3BP2, FOXP1, TMF1, GNAQ, MYO5C, MIOS, ANKIB1, HLTF, ZNF565, TPD52, HSPA13, TRIM9, RSBN1, NAB1, GLS, ERLEC1, SLC25A16, DYRK1A, DIP2B, FOXJ3, EXOC5, ATRX, BCL11A, FNBP1L, INSIG2, RNF103, FANCL, TRUB1, MON2, VEZT, SH3BGRL2, LEMD3, PPM1A, DNAJC24, TIA1, HNRNPH3, MBTPS2, MOSPD1, STK3, MGAT4A, UFM1, PLEKHA8, CLDND1, ARHGAP32, ATP11C, YES1, ATP1B1, SCRN3, CLIC4, MAF, MIS12, FAM8A1, GTF2A1, ERCC4, PAFAH1B1, ZBTB1, MSI2, TCF12, RAB11FIP2, AIMP1, HERC4, G2E3, DIS3, DNAJB9, SAV1, ZNF254, PRKCI, SLC19A2, MAN1A1, MAGOHB, RPS6KB1, RAB11A, PSMD10, CFL2, PAQR3, USP46, LMAN1, DLG1, NCOA7, INTS2, USP33, ARL5B, PLEKHA3, MAP3K13, SLC25A30, PRKACB, MEX3C, NMT2, PDP1, GABPB1, ARMC1, TDRD3, PRP4K, METTL14, FAM177A1, WDR47, SLC12A2, SSR3

Column: Data_Sheet_2.docx-1-Gene_Symbol
Caption: be significantly enriched in chronic lymphocytic leukemia (CLL) (overlap = 105/633, P = 6.461e-32) (**Supplementary Table S1**)  Click here for additional data file
Genes (153): FEZ2, NPEPPS, MED17, MATR3, CRBN, SOCS2, FAM8A1, ENOPH1, PSIP1, CEP70, IPO7, SNX4, GAS2, GOLPH3, PLSCR1, PPP2R5E, ARL1, CSDE1, TCF12, PRKACB, MAPRE2, TSC22D1, TARDBP, MAT2B, UGP2, PUM2, F2R, TMED2, EBAG9, PPM1A, MRPS31, CSNK2A1, CUL4B, CISH, ARPP19, G3BP2, EXOC5, STAT4, LMAN1, PLA2G12A, KLHDC2, SEC31A, PUM1, CD59, PNMA1, HNRNPR, ADH5, PIM1, TERF1, YTHDF2, CNOT7, CGGBP1, PGRMC1, KRAS, CCNI, ZMYND11, ZNF22, ORC4, MAP7, TDG, SLC16A1, PIGN, AASDHPPT, TLK1, NMT2, HLTF, CDC5L, YES1, TIA1, HIBCH, SEPHS1, CLIC4, CD47, CCNG1, GNAQ, RBBP4, NUP54, HSPA13, KTN1, ENPP2, GALNT1, EPS15, RHOH, SERPINE2, RBM26, SRSF1, ABI1, ACBD3, RAB11A, GRSF1, EID1, YY1, DYRK1A, PSMD10, NCBP2, DPM1, HS2ST1, ACO1, ATRX, SMAD4, RALA, NFYB, GLO1, AIMP1, LANCL1, ISCA1, SCFD1, PPP6C, VRK2, ZNF207, C11orf58, PTGES3, CUL5, BCAT1, RAD17, BMAL2, XPO1, SLC5A3, SUCLA2, F2RL1, CLDND1, ERCC8, COPS8, NUDT21, CRADD, PCNP, MED4, RAD1, MSH6, SS18, NCK1, SEC24B, CETN3, UBP1, MORF4L1, RBM7, SCD, BCKDHB, ACP1, MRE11, SRP54, MAP4K5, PPP2CB, SAV1, NDUFA5, CFH, ZNF302, SSR1, EIF1AX, PRKD3, ZNF24, COPS5, PAIP1

Column: Data_Sheet_2.docx-2-Gene_Symbol
Caption: be significantly enriched in chronic lymphocytic leukemia (CLL) (overlap = 105/633, P = 6.461e-32) (**Supplementary Table S1**)  Click here for additional data file
Genes (53): ADH5, UTP15, IFT81, PHF14, SUCLA2, PCMTD2, ZNF22, ZNF24, ZRANB2, TRDMT1, RBM45, ACTR6, PABPC4L, N4BP2, DDR1, BCL11A, NFYB, EDARADD, CNOT6, YWHAQ, EFCAB7, AUTS2, ZIK1, MATR3, BET1, POT1, XPO1, APPBP2, RNMT, ARPP19, CETN3, CTDSPL2, EID1, PAIP2, GPM6B, MRPS31, SLC39A10, TRIM37, FGFR1OP2, BKGD, BCL2, ZNF124, TOMM70, HACE1, G3BP2, ING3, INTS2, VPS54, GTF2H2C, ZNF148, ITGA2, PDS5B, NAE1

Column: Data_Sheet_2.docx-3-Gene_Symbol
Caption: be significantly enriched in chronic lymphocytic leukemia (CLL) (overlap = 105/633, P = 6.461e-32) (**Supplementary Table S1**)  Click here for additional data file
Genes (19): ZBTB8A, MYO5C, MAP1A, MAST4, TM4SF1, COL24A1, AIF1L, SOCS2, RUNX1, FHL1, ABI2, BCAT1, CD109, SCD, BCL11A, SPARC, MSI2, TSC22D1, ARMCX1

Column: Data_Sheet_2.docx-4-Gene_Symbol
Caption: be significantly enriched in chronic lymphocytic leukemia (CLL) (overlap = 105/633, P = 6.461e-32) (**Supplementary Table S1**)  Click here for additional data file
Genes (23): ALOX5AP, RNASE3, COL9A2, TPP1, CAPG, FES, GBA1, BLOC1S1, HK3, SPG21, RNH1, CCL23, PYCARD, ALDH3B1, ITGAX, MVP, MICAL1, GUSB, APOC2, STXBP2, LGALS1, LY86, SCPEP1
